Gene lists read by software from the paper's tables and supplementary files (Rummagene). Names were converted to human gene symbols, whatever the organism studied; row order is not kept.

Genes (44): ACVR2A ADAM12 ADCY2 ALB ALMS1 APOB ARID1A ARID2 ATXN1 AXIN1 BAP1 BCL11B BCLAF1 BRD7 CDC27 CDKN2A CNGA3 CTNNB1 EEF1A1 FAM47A FMN2 HNF1A IDH1 IL6ST IRX1 JAK1 KCNB2 KCNN3 KEAP1 KRT10 KRT2 NEFH NFE2L2 NLGN1 NRDC OR8H2 PCDHB16 PIK3CA PTEN PTPRQ RB1 RPS6KA3 TP53 ZNF714
Column: jhc-8-1077.nxml--Gene
Caption: There have been many genomic studies for cataloguing driver genes activated in HCC (**Table 1**)  Most Frequently Mutated Genes in HCC (from TCGA Study)TP53CTNNB1ALBAPOBARID1AAXIN1ALMS1ARID2RB1BAP1PTPRQFMN2KEAP1CDC27NEFHNRDCRPS6KA3JAK1ADCY2NFE2L2PIK3CAPCDHB16BCLAF1KCNN3IL6STKRT2PTENACVR2ACNGA3IRX1FAM47ANLGN1KCNB2CDKN2AEEF1A1ATXN1BRD7KRT10ZNF714ADAM12IDH1OR8H2HNF1ABCL11B

Paper: PMC8434863
